Paper: PMC8002417
Gene lists read by software from the paper's tables and supplementary files (Rummagene). Names were converted to human gene symbols, whatever the organism studied; row order is not kept.

Column: jpm-11-00213.nxml--Unnamed_0
Caption: The selected variants are summarized in **Table 1**  Polymorphisms details. Abbreviations: African (AFR), American (AMR), East Asian (EAS), European (EUR), Toscani in Italy (TSI) and South Asian (SAS), not considered (n.c.) [13,14,15,18]GeneTPH1TPH2SLC6A4COMTMAOADRD4HTR1BHTR2BHTR2ASLC6A3BDNFApoENR3C2
Genes (12): HTR1B, HTR2B, SLC6A4, COMT, MAOA, SLC6A3, TPH2, HTR2A, NR3C2, DRD4, TPH1, BDNF
